Paper: PMC7543950 (part 1 of 3)
Source: Rummagene, which extracts columns of genes from supplementary tables. Genes are given as human symbols even where the study used another organism, and not in the table's order.

Column: mmc2.xlsx-S4_DKD_ACE2_sig_PT_enrich-Relevant_to_Figure_4A
Caption: Supplementary File (Excel)
Genes (1810): A4GALT, AAK1, AAMDC, AASDH, ABCA1, ABCA5, ABCC3, ABCC4, ABCD4, ABCE1, ABCF1, ABHD14A, ABHD2, ABI1, ABI2, ABL1, ABLIM1, ABRAXAS1, ABTB1, ACAP2, ACIN1, ACLY, ACSL3, ACSL4, ACSM2A, ACTL6A, ACTN4, ACTR2, ACTR3, ADAM10, ADAR, ADD1, ADGRA3, ADGRL2, ADM2, ADNP, AFDN, AFF4, AFG3L2, AFTPH, AGFG1, AGGF1, AGL, AGO3, AGPAT2, AGRN, AGT, AHCTF1, AHCYL1, AHI1, AIG1, AJUBA, AKAP11, AKAP13, AKAP8L, AKAP9, AKR1C1, AKT2, AKTIP, ALCAM, ALDH1A1, ALG2, ALG3, ALG5, ALPK2, AMOT, ANAPC5, ANG, ANK3, ANKIB1, ANKLE2, ANKRD11, ANKRD12, ANKRD17, ANKRD26, ANKRD37, ANKRD49, ANKS3, ANO10, ANO6, ANO9, ANP32B, ANXA1, ANXA11, ANXA2, ANXA3, ANXA4, ANXA5, AP2A2, AP3D1, APC, APEX1, APH1A, APP, AR, ARF4, ARF5, ARF6, ARFGAP3, ARFGEF1, ARFGEF2, ARFRP1, ARGLU1, ARHGAP21, ARHGAP5, ARHGEF10L, ARHGEF28, ARID1B, ARID2, ARID4A, ARID4B, ARL14EP, ARL2BP, ARL6IP1, ARL6IP5, ARL8B, ARMC8, ARMCX3, ARPC1B, ARPC2, ARPP19, ARSB, ASAH1, ASH1L, ASPH, ASXL1, ASXL2, ATAD1, ATF2, ATF4, ATF6, ATF6B, ATG12, ATG2B, ATG4B, ATG5, ATIC, ATL3, ATM, ATN1, ATOSA, ATP10D, ATP11A, ATP11B, ATP11C, ATP1B1, ATP1B3, ATP2A2, ATP2B1, ATP6AP1, ATP6AP2, ATP6V0B, ATPAF1, ATRAID, ATRX, ATXN10, ATXN2L, ATXN7, AUP1, AVL9, AZIN1, B2M, B3GAT3, B3GNT2, B4GALT1, B4GALT7, B4GAT1, BACH1, BAMBI, BAX, BAZ2A, BAZ2B, BBX, BCAP31, BCL2L1, BCL7A, BEND7, BEX3, BIRC6, BIVM, BLTP2, BMPR2, BOK, BPNT2, BPTF, BRD10, BRD2, BRD3, BRD4, BRD7, BRD8, BROX, BRPF3, BSDC1, BTD, BTG1, BUD23, C11orf58, C12orf57, C12orf75, C15orf40, C1orf210, C5orf15, C6orf120, C6orf62, C6orf89, CABIN1, CACFD1, CALCOCO1, CALCOCO2, CALD1, CALU, CAMSAP3, CAND1, CAP1, CAPN12, CAPN2, CAPRIN1, CARD10, CARHSP1, CASC3, CASD1, CAST, CBX1, CBX3, CBX5, CBX6, CBX7, CBY1, CCAR1, CCDC107, CCDC14, CCDC146, CCDC25, CCDC30, CCDC47, CCDC50, CCDC66, CCDC90B, CCN1, CCNDBP1, CCNL1, CCNL2, CCNY, CCPG1, CCSER2, CCT2, CCT4, CCT5, CD164, CD2AP, CD46, CD63, CD81, CD9, CD99, CDC37, CDC42SE1, CDC42SE2, CDC50A, CDC5L, CDH16, CDH2, CDH6, CDHR5, CDIPT, CDK12, CDK13, CDK5RAP3, CDR2, CDS1, CDS2, CDV3, CEBPD, CEBPZ, CELF1, CENPC, CEP350, CEPT1, CERS2, CERT1, CFAP298, CFLAR, CHD1, CHD2, CHD3, CHD4, CHD6, CHD9, CHID1, CHM, CHMP1B, CHMP4A, CHORDC1, CHST13, CHTOP, CITED2, CKB, CKLF, CLCN3, CLCN5, CLCN7, CLDN3, CLDN4, CLDN7, CLIC1, CLIC4, CLIP1, CLK1, CLN5, CLPTM1, CLRN3, CLSTN1, CLTRN, CLU, CMTM6, CMYA5, CNIH1, CNIH4, CNKSR3, CNOT1, CNOT6L, CNOT7, CNPPD1, CNPY2, CNPY3, COG4, COL4A1, COL4A2, COL4A4, COL6A1, COMMD2, COMMD3, COMT, COMTD1, COPA, COPB1, COPS5, CORO1C, COX7A1, CPD, CPE, CPEB2, CPNE1, CPNE8, CPQ, CPSF6, CREB1, CREB3L2, CREBBP, CREBRF, CREBZF, CREG1, CRYAB, CRYBG1, CS, CSNK1D, CSNK1E, CSNK1G3, CSNK2A1, CSRP2, CST3, CSTB, CSTF3, CTBP1, CTBP2, CTBS, CTCF, CTDSPL, CTNNB1, CTNND1, CTSC, CTSD, CTSO, CTSZ, CTTN, CTTNBP2NL, CUX1, CWC15, CWC22, CWF19L2, CXADR, CXCL16, CXXC1, CYB561, CYB561D2, CYB5D2, CYB5R1, CYB5R3, CYBA, CYFIP1, CYP27A1, CYP4A11, CYP4V2, CYRIB, CYS1, D2HGDH, DAD1, DAG1, DAPK1, DARS1, DAZAP1, DCAF6, DCAF7, DCBLD2, DCDC2, DCP2, DCTD, DCTN1, DCTN2, DCUN1D5, DDAH2, DDB1, DDIT3, DDOST, DDR1, DDX1, DDX17, DDX24, DDX3X, DDX42, DDX5, DDX56, DDX6, DEFB1, DEK, DENND1B, DENND4C, DERL2, DGKH, DGUOK, DHRS7B, DHRSX, DHX15, DHX29, DHX30, DHX36, DHX40, DHX9, DIAPH1, DICER1, DIDO1, DLG1, DLGAP4, DMAP1, DMXL2, DNAJB11, DNAJB9, DNAJC10, DNAJC13, DNAJC15, DNAJC16, DNAJC21, DNAJC3, DNAJC7, DNALI1, DNM1L, DOCK1, DOCK11, DPF2, DPM3, DPP4, DPP7, DPY19L4, DPYSL2, DR1, DRAM1, DRAM2, DSC2, DSP, DST, DUSP1, DUT, DVL3, DYNC1I2, DYNC1LI2, DYNC2H1, DYNC2I1, DYNC2LI1, DYRK1A, EAPP, EBP, ECPAS, EFEMP2, EFHC1, EFNA1, EFR3A, EGFR, EGLN3, EGR1, EHBP1, EID1, EIF2AK1, EIF2AK2, EIF3A, EIF3J, EIF3K, EIF3M, EIF4G1, EIF4G3, ELAVL1, ELF1, ELF2, ELF3, ELK4, ELOVL5, ELOVL7, ELP2, EMC3, EMD, EML4, EMX2, ENDOD1, EP300, EPB41L1, EPCAM, EPHA7, EPRS1, EPS8, EPS8L2, ERBB2, ERBB3, ERBIN, ERG28, ERGIC1, ERGIC2, ERGIC3, ERICH1, ERLEC1, ERLIN2, ERP29, ERP44, ESCO1, ESF1, ESYT2, ETNK1, EVC, EVL, EWSR1, EXOC3L4, EXOSC8, EYA3, EZH1, EZR, F11R, FAABTP, FAM111A, FAM13A, FAM168B, FAM174A, FAM199X, FAM204A, FAM234A, FAM3A, FAM3C, FAM76A, FAM91A1, FAR1, FARP1, FASTK, FAT1, FBLN5, FBRSL1, FBXO3, FCHO2, FGD4, FGFR2, FGFR3, FGFR4, FKBP3, FKBP9, FLII, FLNA, FLNB, FLOT2, FLRT3, FMO2, FMO5, FNBP1, FNBP4, FNDC3A, FNDC3B, FOLR1, FOS, FOSB, FOXC1, FOXJ3, FOXO3, FOXP1, FRA10AC1, FREM2, FRMD3, FRMD4B, FRYL, FSTL3, FUBP1, FUCA1, FUNDC1, FUS, FZD5, G3BP1, GAA, GALNT1, GALNT2, GANAB, GAREM1, GATAD1, GBA1, GBP3, GCA, GCN1, GCNT2, GET1, GFPT1, GGA1, GGT1, GIGYF2, GINM1, GJB1, GLB1, GLDC, GLG1, GLIS3, GLMP, GLT8D1, GLTP, GLUL, GMFB, GNAI1, GNAI2, GNAQ, GNAS, GNB2, GNB5, GNL1, GNPTAB, GNS, GOLGA2, GOLGA4, GOLGA8B, GOLIM4, GOLM2, GOPC, GORASP2, GPAT4, GPATCH2, GPC4, GPR155, GRAMD1C, GRB7, GRINA, GRN, GSDMD, GSN, GSTM3, GTF2A2, GTF2B, GTF2F1, GTF3C1, GYPC, H1-0, H1-2, H2AZ1, H3-3B, HACD3, HACL2, HAT1, HCFC1, HDAC1, HDAC2, HDGF, HECTD1, HERC1, HERC4, HEXB, HEXD, HEXIM1, HIF1A, HIKESHI, HIPK2, HLA-A, HLA-B, HLA-C, HLA-DMA, HLA-DPA1, HLA-DPB1, HLA-DRA, HLA-E, HLF, HMG20B, HMGB2, HMGB3, HMGCS1, HNF1B, HNF4G, HNRNPA0, HNRNPA2B1, HNRNPA3, HNRNPAB, HNRNPC, HNRNPD, HNRNPH1, HNRNPH3, HNRNPK, HNRNPM, HNRNPR, HNRNPU, HNRNPUL1, HNRNPUL2, HOOK2, HOOK3, HOXA10, HOXA3, HOXA9, HP1BP3, HPN, HSD17B12, HSP90B1, HSPA1A, HSPA1B, HSPA4L, HSPA5, HTATSF1, HTT, HUWE1, HYOU1, IAH1, IARS2, ICE2, ICMT, ID4, IFI27, IFI27L1, IFIT1, IFITM3, IFNAR1, IFNGR1, IFT122, IFT27, IFT38, IFT43, IFT81, IGF1R, IGF2BP2, IGF2R, IGFBP7, IL6R, IL6ST, ILF3, IMMP1L, IMMP2L, IMMT, IMPDH2, INAVA, ING4, INO80D, INO80E, INSR, INTS1, INTS3, INTU, IPO5, IPO8, IQCK, IQGAP1, IQGAP2, IRF2BP2, IRF3, IRX3, ITGA1, ITGA3, ITGA6, ITGAV, ITGB1, ITGB3BP, ITGB5, ITM2B, ITPA, ITPR2, ITSN2, JAK1, JKAMP, JMJD1C, JMY, JUN, JUNB, JUP, KANK1, KANSL1, KAZN, KCNJ15, KCNJ16, KCTD16, KCTD20, KDELR1, KDELR2, KDM1A, KDM2A, KDM5A, KDM5B, KDM5C, KDM6B, KDSR, KHDC4, KHDRBS1, KHDRBS3, KHSRP, KIAA1217, KIDINS220, KIF12, KIF1B, KIF5B, KIFAP3, KIFC3, KLF6, KLF8, KLHDC2, KLHDC7A, KLHL24, KMT2A, KMT2C, KMT2E, KPNB1, KRR1, KRT18, KRT19, KRT7, KRT8, KRTCAP2, KTN1, LAMA5, LAMB1, LAMB2, LAMP1, LAMP2, LAPTM4B, LARP1, LARP7, LENG8, LEPROT, LEPROTL1, LGALS3BP, LGALS8, LGR4, LIMA1, LIMS1, LIPA, LMAN1, LMAN2, LMBRD1, LMNA, LNPEP, LONP2, LPAR6, LPCAT3, LPIN3, LPP, LRP10, LRP12, LRP6, LRPPRC, LRRC41, LRRC58, LRRC75B, LRRC8D, LRRFIP1, LRRK2, LSM14A, LUC7L3, LY6E, LYG1, LYSET, LZTFL1, MACC1, MACF1, MAGED2, MAGEH1, MAL2, MALT1, MAML2, MAN1A2, MAN1B1, MAN2C1, MANBAL, MANF, MAP2K1, MAP3K1, MAP3K2, MAPK1, MAPK10, MAPK14, MARCKS, MARCKSL1, MAT2A, MAZ, MBD6, MBIP, MBNL1, MBNL2, MBP, MCF2L, MCL1, MCM7, MCTS1, MDM4, MECP2, MED13L, MED15, MED19, MEF2A, MESD, METAP2, METTL5, MGA, MGAT4A, MGAT4B, MIA3, MIB2, MICAL3, MIER1, MLH3, MLLT6, MMGT1, MNAT1, MOB4, MOGS, MON1B, MON2, MOV10, MPC1, MPG, MPRIP, MRPL50, MRPS31, MSI2, MSL1, MSN, MST1, MTA1, MTF2, MTHFD2L, MTMR10, MTMR11, MTR, MTRES1, MTREX, MXRA7, MYCBP2, MYDGF, MYEF2, MYH10, MYH9, MYL6B, MYLK, MYO1C, MYO7B, MYO9A, MYSM1, N4BP2L2, NAP1L1, NAPEPLD, NASP, NAXE, NBEA, NBEAL1, NBN, NBPF1, NBR1, NCBP2AS2, NCOA2, NCOA7, NCSTN, NDRG2, NECTIN3, NEDD4L, NELFB, NELFCD, NEU1, NFATC3, NFE2L1, NFE2L2, NFIA, NFIB, NFKB1, NFKBIA, NFKBIZ, NFU1, NFYC, NHLRC3, NHS, NHSL3, NICOL1, NIPBL, NKTR, NMD3, NME3, NME4, NME7, NNT, NOC2L, NOL7, NONO, NOP58, NOSIP, NOSTRIN, NOTCH2, NPEPL1, NPHP1, NPLOC4, NPTN, NR2F2, NRDC, NREP, NSD3, NSMF, NSRP1, NSUN5, NT5C, NT5C2, NT5C3A, NT5C3B, NUCB1, NUCB2, NUCLEOLIN, NUDCD3, NUDT21, NUDT3, NUP160, NUP42, NXNL2, OBSL1, OCIAD2, OCLN, ODF2L, ODR4, OGA, OMA1, ORC4, ORMDL2, OS9, OSBPL10, OSBPL1A, OSBPL9, OSTM1, OTUD5, P4HA1, P4HB, PA2G4, PABPN1, PACS2, PAFAH1B1, PAFAH1B2, PAFAH1B3, PAK2, PALLD, PAM, PAPOLA, PARP4, PARVA, PATJ, PAX2, PAX8, PAXBP1, PBDC1, PBRM1, PBX1, PBXIP1, PCID2, PCLO, PCM1, PCMT1, PCMTD1, PCMTD2, PCNP, PCNX1, PCNX3, PCYT1A, PDCD10, PDCD4, PDCD6IP, PDE4D, PDE7A, PDE8A, PDHA1, PDIA3, PDIA4, PDIA6, PDS5A, PDS5B, PDZD8, PERP, PEX1, PEX26, PFDN1, PFDN4, PFKP, PGRMC1, PGRMC2, PHAX, PHC1, PHF11, PHF20L1, PHF3, PHF6, PHIP, PHLDB1, PIGF, PIGK, PIGP, PIGR, PIGT, PIK3AP1, PIK3C2A, PIK3C3, PIK3CB, PIK3R1, PILRB, PKM, PKN1, PKN2, PLA2G12A, PLD3, PLEC, PLEKHA1, PLEKHG3, PLEKHH2, PLEKHM2, PLLP, PLOD2, PLOD3, PLRG1, PLSCR1, PLXNB2, PMF1, PNISR, PNKP, PNN, PNPLA6, PNRC1, POGZ, POLI, POLK, POLR2B, POU3F3, PPARA, PPARGC1A, PPHLN1, PPIB, PPIC, PPIG, PPIH, PPIL2, PPM1A, PPM1B, PPP1R10, PPP1R12A, PPP1R15A, PPP1R1A, PPP1R35, PPP2R5A, PPP2R5E, PPP3CA, PPP4R2, PRCC, PRDX4, PRKAA2, PRKACB, PRKAR2A, PRKCI, PRKCSH, PRKD3, PRKDC, PRMT1, PRMT2, PRNP, PROS1, PRPF38B, PRPF40A, PRPF6, PRPF8, PRR4, PRRC1, PRRC2A, PRRC2C, PRSS8, PRUNE2, PSAP, PSEN1, PSIP1, PSMA4, PSMB8, PSMB9, PSMD1, PSME1, PSME2, PSMG4, PTAR1, PTBP1, PTBP2, PTCD3, PTK2, PTMA, PTPMT1, PTPN11, PTPN12, PTPN13, PTPN18, PTPRF, PTPRK, PTPRS, PTRHD1, PUM2, PURA, PYGB, QPCT, RAB10, RAB11FIP2, RAB13, RAB25, RAB32, RAB3GAP1, RAB3GAP2, RAB3IP, RAB8A, RABAC1, RABGAP1, RAC1, RAD21, RAD50, RAI14, RALA, RALBP1, RALGAPA1, RAN, RANBP1, RANBP2, RAPGEF2, RARS1, RASA1, RBBP4, RBBP6, RBBP8, RBCK1, RBIS, RBL2, RBM12, RBM12B, RBM25, RBM26, RBM3, RBM39, RBM47, RBM5, RBM6, RBMS1, RBMX, RBPJ, RBPMS, RC3H1, RCN2, RCOR3, RDH10, RDH11, RDH14, RDX, REEP3, REEP5, REPIN1, RER1, RERE, RESF1, REST, RETREG1, RETREG3, RETSAT, REV1, RFC1, RFNG, RGS12, RGS14, RHOD, RHPN1, RICTOR, RIF1, RING1, RNF13, RNF130, RNF144B, RNF149, RNF167, RNF170, RNF19A, RNF213, RNPC3, RNPEP, RNPS1, ROCK1, RORA, RPAP2, RPF2, RPL22L1, RPL34, RPL39, RPL7L1, RPN2, RPS19, RRAGA, RRAS, RRAS2, RRBP1, RSBN1L, RSF1, RSL1D1, RSRC1, RSRC2, RSRP1, RSU1, RTL8C, RTN3, RUVBL1, RWDD1, RWDD4, RYBP, S100A10, S100A16, S100A6, SACM1L, SAMD4B, SAP30BP, SAR1A, SARAF, SATB1, SATB2, SCAMP2, SCAMP3, SCAMP4, SCAP, SCD5, SCFD1, SDC2, SDC4, SDCCAG8, SDF2L1, SDF4, SEC23B, SEC61A1, SEC63, SEL1L, SELENOM, SELENOS, SELENOT, SEMA4D, SENP6, SERBP1, SERINC1, SERINC2, SERINC3, SERPINB1, SERPINE2, SET, SETX, SF1, SF3A1, SF3B1, SF3B2, SF3B4, SFPQ, SFT2D1, SFT2D2, SGCB, SH3D19, SH3GLB2, SHFL, SHPRH, SIK2, SIK3, SIPA1L1, SIPA1L3, SIRPA, SKIC3, SLC11A2, SLC12A7, SLC12A9, SLC16A12, SLC22A12, SLC22A7, SLC25A29, SLC25A37, SLC27A2, SLC2A13, SLC30A7, SLC35A3, SLC35B2, SLC35B3, SLC38A10, SLC39A1, SLC39A14, SLC39A3, SLC39A4, SLC39A5, SLC39A6, SLC39A9, SLC40A1, SLC41A1, SLC41A3, SLC44A1, SLC44A3, SLC47A2, SLC5A10, SLC5A8, SLC66A2, SLC66A3, SLC67A1, SLC6A6, SLC75A1, SLC9D1, SLCO4C1, SLTM, SMAD3, SMAD4, SMAD5, SMARCA1, SMARCA2, SMARCA4, SMARCAD1, SMARCB1, SMARCC1, SMARCC2, SMARCD1, SMARCE1, SMC1A, SMC3, SMC5, SMCHD1, SMG1, SMYD2, SNRNP200, SNRNP70, SNRPA, SNRPB, SNRPD1, SNRPD2, SNRPE, SNW1, SNX10, SNX9, SON, SORBS2, SOX4, SOX9, SP100, SPART, SPATA33, SPATS2L, SPCS1, SPCS3, SPEN, SPG7, SPIN1, SPINT1, SPINT2, SPNS2, SPNS3, SPON2, SPPL2A, SPPL3, SPTAN1, SPTBN1, SPTSSA, SRCAP, SREK1, SREK1IP1, SRFBP1, SRP72, SRPK1, SRPRB, SRRM1, SRRM2, SRSF1, SRSF10, SRSF11, SRSF2, SRSF3, SRSF4, SRSF5, SRSF6, SRSF7, SSB, SSBP4, SSR1, STAG1, STAG2, STAP2, STARD10, STAT1, STAT3, STAT6, STEAP2, STK25, STK38, STK4, STMN1, STRN3, STT3A, STT3B, STX4, STXBP3, SUCO, SUGP2, SUGT1, SULT1C4, SUMF1, SUMF2, SUMO2, SUN1, SUPT16H, SUPT5H, SUPT6H, SURF4, SVBP, SVIL, SVIP, SYCE1L, SYF2, SYNCRIP, SYNE1, SYNE2, SYPL1, TAF1D, TAF7, TANK, TAOK1, TAOK3, TAPBP, TARDBP, TASOR, TATDN1, TAX1BP1, TAX1BP3, TCEA3, TCEAL4, TCF25, TCTN1, TCTN3, TENT2, TERF1, TET2, TFDP2, TFEC, TFG, TFRC, TGFBR2, TGOLN2, THAP5, THBS1, THEM4, THOC2, THSD7A, THUMPD1, TIA1, TIMM17A, TIMP1, TINAG, TJP1, TLN1, TM2D1, TM2D2, TM4SF18, TM9SF3, TMBIM6, TMC4, TMED1, TMED10, TMED2, TMED3, TMED7, TMED9, TMEM106B, TMEM109, TMEM115, TMEM123, TMEM125, TMEM127, TMEM139, TMEM140, TMEM147, TMEM14A, TMEM161A, TMEM165, TMEM170A, TMEM176B, TMEM18, TMEM208, TMEM218, TMEM238, TMEM245, TMEM248, TMEM43, TMEM54, TMEM64, TMEM9, TMEM98, TMEM9B, TMF1, TMOD3, TMPO, TMSB4X, TMT1A, TMT1B, TMTC3, TMUB1, TMX1, TMX2, TNFAIP2, TNFAIP8, TNFRSF12A, TNFRSF1A, TNFSF10, TNRC6A, TNRC6B, TNS1, TOB1, TOB2, TOGARAM1, TOPORS, TOR1AIP1, TP53I3, TPD52L1, TPM1, TPM4, TPP1, TPP2, TPR, TPRKB, TRA2A, TRABD, TRAM1, TRAP1, TRAPPC6B, TRIAP1, TRIM13, TRIM27, TRIM28, TRIM33, TRIM38, TRIM6, TRIOBP, TRMT10C, TRMT11, TRNT1, TSC2, TSHZ1, TSLIG2, TSPAN1, TSPAN12, TSPAN3, TSPAN4, TSPAN6, TSPAN9, TTC14, TTC28, TTC3, TUBA1B, TUBB, TUBGCP2, TUSC1, TUT4, TWF2, TXLNA, TXNDC15, TXNDC9, TXNIP, TYMP, TYMS, TYW3, U2SURP, UBA2, UBAP2, UBE2A, UBE2D2, UBE2E3, UBE2Q1, UBE3A, UBE3B, UBE4B, UBLCP1, UBN2, UBR2, UBR4, UBR5, UBTF, UBXN2A, UBXN4, UBXN7, UFL1, UGGT1, UNC50, UPF2, UPF3A, USP11, USP16, USP22, USP25, USP33, USP40, USP47, USP53, VAMP5, VAV3, VCL, VEGFA, VIM, VKORC1, VKORC1L1, VMA21, VPS13A, VPS13C, VPS26A, VPS35, VPS36, VPS41, VPS72, WAC, WAPL, WASF2, WASHC4, WBP4, WDFY3, WDR26, WDR33, WDR6, WFDC2, WIPF2, WIPI2, WNK1, WSB1, WWC1, WWC2, WWP1, WWTR1, XBP1, XPA, XPO1, XRCC5, XRN1, XRRA1, YAP1, YDJC, YIF1A, YIPF3, YIPF6, YPEL2, YPEL3, YPEL5, YWHAQ, YWHAZ, YY1, ZBED11, ZBTB1, ZBTB18, ZBTB20, ZBTB38, ZBTB4, ZBTB7A, ZC3H13, ZC3H15, ZC3H7A, ZC3HAV1, ZCCHC10, ZCCHC14, ZDHHC24, ZDHHC5, ZDHHC9, ZFAND1, ZFC3H1, ZFP36, ZFP36L1, ZFPM1, ZFR, ZFTRAF1, ZMAT3, ZMIZ1, ZMPSTE24, ZMYM2, ZNF12, ZNF148, ZNF207, ZNF22, ZNF24, ZNF281, ZNF292, ZNF302, ZNF326, ZNF33A, ZNF33B, ZNF385B, ZNF451, ZNF462, ZNF493, ZNF618, ZNF626, ZNF638, ZNF644, ZNF664, ZNF721, ZNF827, ZRANB2, ZSCAN18, ZYX, ZZZ3

Column: mmc2.xlsx-S5_DKDinduced_PTenrich-Relevant_to_Supplementary_Figure_2
Caption: Supplementary File (Excel)
Genes (409): ABHD14A, ADGRA3, ADGRL2, AGRN, AJUBA, AK1, ALDOA, ALPK2, AMT, ANKS3, ANXA1, ANXA2, ANXA4, AP1G2, AP1S1, ARF4, ARGLU1, ARL5A, ARMH4, ASAH1, ATG9A, ATP5F1A, ATP5F1B, ATP5F1C, ATP5F1D, ATP5F1E, ATP5MC1, ATP5MC2, ATP5MC3, ATP5ME, ATP5MG, ATP5PB, ATP5PD, ATP5PF, ATP5PO, ATP6AP2, B2M, B4GAT1, BCAM, BEX3, BICDL1, BICRAL, BIVM, BORCS8, BRD3OS, BTN3A2, BUD23, CAPN2, CARNMT1, CAV1, CCDC14, CCDC66, CDC50B, CDH6, CEBPZOS, CENPX, CFAP20, CFAP221, CFAP298, CFAP36, CFAP44, CFAP70, CFI, CHD2, CIBAR1, CITED2, CLDN3, CLDN4, CLDN7, CLIC1, CLIC4, CLU, CMPK1, CMTM6, COBLL1, COL18A1, COL4A1, COL4A2, COMT, COPS9, COX4I1, COX7A1, COX7A2L, CPE, CRYAA, CRYBG1, CXADR, DBP, DCDC2, DCPH1, DDIT4L, DDX17, DEFB1, DMAC2, DNAJC4, DTX3, DYNC2LI1, ECPAS, EDIL3, EEF1AKMT1, EEF1D, EFHC1, EIF3K, EIF4A1, ELOB, ELOC, EPHA7, EPS8L2, ERBIN, ERG28, ERICH4, ETFRF1, EVL, EXOC3L4, FAAP20, FARP1, FAT1, FDX2, FGFR3, FIBIN, FIGN, FLNA, FLNB, FMC1, FOXC1, FXYD2, FYB1, FZD1, GAPDH, GCN1, GLMP, GNAI1, GOLGA8B, GPAT4, GPC4, GPX1, GPX4, GRK2, GTF2H2, GUCY1A1, H2AZ1, H3-3B, HACD2, HACD3, HCFC1R1, HDHD5, HLA-A, HLA-B, HLA-C, HLA-DPA1, HLA-DPB1, HLA-DRA, HMGN1, HNRNPH1, HNRNPK, HOOK2, HOXA3, HSBP1, ICE1, ID1, IFITM3, INAVA, INTS11, IRX5, ITGAV, ITGB6, ITM2B, JMJD1C, KANSL1L, KCTD16, KHDC4, KIF12, KLF8, KMT2E, KMT5B, KYAT3, LAPTM4B, LENG8, LEPROT, LRRC75B, LRRK2, LUC7L3, LYG1, MACC1, MACF1, MACO1, MAML2, MAPK15, MARCKS, MARCKSL1, MDM4, MESD, METTL27, MFF, MIGA1, MORF4L1, MPC2, MRPL58, MTERF2, MTERF4, MTLN, MTREX, MYDGF, MYL6, MYL6B, MZT2A, N4BP2, N4BP2L2, NAPEPLD, NAXE, NCBP3, NDRG2, NDUFA6, NDUFAF8, NDUFB2, NEBL, NECTIN3, NHLRC3, NICOL1, NIPSNAP2, NME4, NOP53, NPNT, NR2F2, OCIAD2, ODF2L, ODR4, OGA, OXR1, PAM, PATJ, PAWR, PAX2, PAXX, PCNX1, PCNX4, PHPT1, PIK3AP1, PIK3IP1, PILRB, PKHD1, PKM, PLAGL1, PLOD2, PLPBP, PNISR, POLD4, PPIB, PPP1CB, PPP1R1A, PPP4R3A, PPP4R3B, PRELID3B, PRKCI, PRPF38B, PRR4, PRRG1, PRSS23, PSMB8, PTEN, PTMA, PTPA, QPCT, RAB13, RAB25, RAB3IP, RAB5IF, RACK1, RAD50, RASGEF1B, RBM39, RBM6, RBPMS, RCC1L, RCN1, RETREG3, RGS5, RHEX, RIDA, RNASEH2A, RPL10, RPL10A, RPL11, RPL12, RPL13, RPL15, RPL18, RPL18A, RPL19, RPL24, RPL28, RPL29, RPL3, RPL39, RPL5, RPL7A, RPL8, RPS12, RPS3, RPS3A, RPS4X, RPS5, RPS8, RSRP1, RTF2, RTL8A, RTL8C, RTRAF, S100A11, S100A13, S100A6, SATB2, SAXO6, SDC2, SDHAF3, SEC61G, SEL1L3, SELENOH, SELENOM, SELENON, SELENOP, SELENOS, SELENOT, SERINC2, SERPINE2, SF3B6, SFPQ, SHFL, SHLD2, SHTN1, SLC40A1, SLC44A3, SLC5A8, SLC71A1, SLC7A13, SLITRK4, SMIM24, SMIM26, SMIM30, SNRNP70, SNU13, SNX10, SNX3, SPART, SPINT1, SPINT2, SPP1, SPSB3, SPX, SRCAP, SREK1, SRSF7, SSBP4, SSR4, STAT1, SUB1, SUMO1, SUMO2, SUMO3, SYNE2, TAF9, TAPBP, TENT2, THBS1, TIA1, TIMP1, TINAGL1, TM4SF18, TMEM139, TMEM140, TMEM263, TMEM50A, TMEM54, TMEM60, TMEM98, TOGARAM1, TPM1, TRAM1, TRAPPC1, TRIM38, TRIM6, TRIR, TRMT9B, TSPAN1, TSPO, TSTD1, TTC14, TUT4, TXNDC9, TYMS, TZMP1, UNC5CL, UTP4, VAV3, VCAN, VIM, WAPL, WASHC4, WFDC2, WWC1, XRRA1, YWHAQ, ZBED6, ZBTB1, ZBTB44, ZFP36L1, ZNF292, ZNF385B, ZNF493

Column: mmc2.xlsx-S6_All_SARSCoV2_genesetoverlaps-Unnamed_4
Caption: Supplementary File (Excel)
Genes (868): AAR2, AASS, AATF, ABCC1, ABLIM1, ACAD9, ACADM, ACLY, ACSL1, ACSL3, ADAM19, ADAM28, ADAM8, ADAM9, ADAMTS1, ADD3, ADRB2, AFAP1, AFAP1L1, AGPS, AKAP12, AKAP8, AKAP8L, AKAP9, ALAS1, ALDH1A3, ALDH3A1, ALG11, ALG5, ALG8, ALOX15B, AMPD3, ANGPTL4, ANKH, ANO6, ANXA1, ANXA3, ANXA6, ANXA8L1, AP2A2, AP2M1, AP3B1, AQP3, ARF4, ARF6, ARHGEF2, ARL6IP6, ASS1, ATE1, ATF4, ATG9B, ATP13A3, ATP1B1, ATP5MG, ATP6AP1, ATP6V1A, B4GALT1, B4GALT2, BACE1, BAG5, BBOX1, BCKDK, BCL3, BCS1L, BHLHE40, BID, BIK, BIRC3, BLNK, BLTP2, BMP2, BPGM, BRD2, BRD4, BST2, BTG1, BTG3, BZW2, C1QTNF1, C1R, C1S, C1orf50, C1orf74, C3, CBR1, CCDC14, CCDC24, CCDC86, CCDC9B, CCL20, CCN2, CCNA2, CCND2, CCT5, CD109, CD74, CD82, CD86, CDA, CDC25B, CDC42EP2, CDCP1, CDH10, CDK5RAP2, CENPA, CENPF, CEP112, CEP135, CEP250, CEP350, CEP43, CEP55, CEP68, CETN3, CFB, CHKA, CHMP2A, CHPF, CHPF2, CHST2, CISD3, CIT, CKAP2, CLCA2, CLCC1, CLIP4, CNTRL, COL12A1, COL6A1, COL8A1, COLGALT1, COMT, COPG1, COQ8B, CORO1A, COXFA4L3, CPA4, CRCT1, CREG1, CREG2, CRTC3, CSDE1, CSF2, CSF3, CSGALNACT1, CSNK1E, CSNK2A2, CSNK2B, CSRP1, CTDSPL, CTPS1, CTSC, CTSH, CUL2, CWC27, CXCL1, CXCL14, CXCL16, CXCL2, CXCL5, CXCL6, CXCL8, CYB5B, CYB5R3, CYBRD1, CYP27B1, CYP4F3, CYRIA, DAPP1, DBP, DCAF7, DCAKD, DCTPP1, DDX10, DDX21, DDX23, DEK, DNAJC11, DNAJC19, DNMT1, DPH5, DPY19L1, DRAM1, DSC2, DSC3, DSG3, DST, DTD2, DTX3L, DUOX2, DUSP1, DUSP10, DUSP4, E2F4, ECSIT, EDEM3, EDN1, EFCAB7, EFNA1, EGFL6, EHD1, EIF4E2, EIF4H, ELOA, ELOB, ELOC, ELOVL1, ELOVL4, EMC1, ENDOD1, ENO2, ENTPD3, EPHA2, EPHA4, EPSTI1, ERC1, ERF, ERGIC1, ERLEC1, ERMP1, ERO1B, ERP44, ERRFI1, ETFA, ETS1, EXOSC2, EXOSC3, EXOSC5, EXOSC8, EXPH5, EXTL2, F2RL1, F3, FAM110C, FAM162A, FAM167A, FAM50A, FAM8A1, FAR2, FASTKD5, FAT2, FAT4, FBLN5, FBN1, FBN2, FBXL12, FDPS, FEZ1, FGF1, FGFR2, FKBP10, FKBP15, FKBP5, FKBP7, FLII, FLNB, FLRT2, FLRT3, FNDC3B, FOSL1, FOXO1, FOXRED2, FST, FUT2, FXYD5, FYB1, FYCO1, G0S2, G3BP1, G3BP2, GABRP, GBP5, GBP6, GCC1, GCC2, GCLC, GCN1, GDF15, GFER, GGCX, GGH, GHITM, GIGYF2, GJB2, GJB3, GJB4, GLA, GNA15, GNB1, GNG5, GOLGA2, GOLGA3, GOLGA7, GOLGB1, GORASP1, GPAA1, GPNMB, GPSM2, GPX1, GRIPAP1, GRPEL1, GTF2F2, GTPBP2, GULP1, HAS3, HBEGF, HCAR3, HDAC2, HDAC7, HDGF, HEATR3, HECTD1, HEG1, HELZ2, HEPHL1, HERC6, HIVEP2, HK2, HMGB3, HMGCS1, HMOX1, HMOX2, HOOK1, HS2ST1, HS6ST2, HSBP1, HSD11B1, HSD17B3, HYI, HYOU1, ICAM1, IDE, IDI1, IER3, IFI35, IFI44, IFIH1, IFITM1, IFITM10, IFITM3, IFNGR1, IGFBP3, IKBKE, IL17RA, IL1B, IL1RN, IL32, IL36G, IL6, IL6R, IL7R, IMPDH2, INHBA, INHBE, INTS4, IRAG2, IRAK2, IRAK3, IRF2BPL, IRF7, IRF9, ISG20L2, ITGA5, ITGB1, ITGB3, JAKMIP1, KCNMA1, KCTD11, KIF3C, KIRREL1, KLHDC8B, KRT15, KRT17, KRT23, KRT24, KRT6B, KRT75, LAMB3, LAMC2, LAP3, LARP1, LARP4B, LARP7, LCA5, LDLR, LETM1, LGALS8, LGALS9, LIF, LMAN2, LOX, LPCAT3, LSS, LTB, LTBP2, LXN, LY6D, LYN, MAF, MAFF, MAOA, MAP3K8, MAP7D1, MAP7D2, MARCKSL1, MARK1, MARK2, MARK3, MAST4, MAT2B, MCOLN3, MDN1, MEF2A, MEPCE, MFGE8, MFSD2A, MIB1, MICA, MICAL2, MIPOL1, MLKL, MLLT11, MMP1, MMP10, MMP13, MN1, MOGS, MOV10, MPHOSPH10, MRGPRX3, MRPS2, MRPS25, MRPS27, MRPS5, MSN, MTARC1, MTCH1, MTSS1, MTUS1, MUC21, MXRA5, MYC, MYCBP2, MYCL, MYEOV, MYLK, MYO10, MYO1B, NAA10, NAMPT, NANOS1, NARS2, NAT14, NCCRP1, NCF2, NCOA7, NDFIP2, NDRG2, NDUFAF1, NDUFAF2, NDUFB9, NECAP2, NEDD9, NEK9, NEMP1, NEU1, NEURL1B, NFIL3, NFKB1, NFKB2, NFKBIA, NFKBIE, NFKBIZ, NGDN, NGLY1, NHERF1, NIBAN1, NID1, NIN, NINL, NLRP1, NLRX1, NMRK1, NOL10, NOP2, NPC2, NPNT, NPTX1, NR1D2, NR2F2, NRCAM, NRP1, NSD2, NSFL1C, NT5DC3, NUP210, NUP214, NUP54, NUP58, NUP62, NUP88, NUP98, NUTF2, OAS1, OAS2, OAS3, OGDH, OLFML2A, OS9, OSBP2, OSMR, OTUB2, P2RY6, PA2G4, PABPC1, PABPC4, PADI3, PALMD, PARD6G, PARP12, PARP14, PARP9, PBX1, PCDH7, PCNT, PCSK6, PCSK9, PDCD4, PDE4DIP, PDE5A, PDGFB, PDIA5, PDK4, PDPN, PDZD11, PDZK1IP1, PGLYRP4, PGRMC2, PHTF2, PI3, PIGO, PIGS, PITRM1, PKM, PKP2, PLAT, PLAU, PLAUR, PLD3, PLEK2, PLEKHA5, PLEKHF2, PLK3, PLOD2, PLSCR1, PML, PMPCA, PMPCB, PNP, POFUT1, POGLUT2, POGLUT3, POLA1, POLA2, POLR3E, POR, POU2F2, PPARGC1A, PPDPF, PPIF, PPIL3, PPP1R15A, PPP4R3B, PPT1, PRCP, PRDM1, PRELID1, PRELID2, PRIM1, PRIM2, PRKACA, PRKACB, PRKAR2A, PRKAR2B, PROS1, PRRC2B, PRSS23, PRSS3, PSMB8, PSMC3, PSMD8, PSME2, PSTPIP2, PTAFR, PTBP2, PTGES2, PTGS2, PTPRZ1, PUM2, PUSL1, PVR, PWP2, PXDN, QSOX2, RAB10, RAB11FIP1, RAB14, RAB15, RAB18, RAB1A, RAB2A, RAB30, RAB5C, RAB7A, RAB8A, RAE1, RALA, RANGAP1, RAP1GDS1, RBM20, RBM28, RBM41, RBX1, RDX, REEP5, REEP6, RELB, RETREG3, RFTN1, RHCG, RHOA, RHOC, RHOF, RHOV, RIGI, RIPK1, RND1, RNF128, RNF41, RPL17, RPL36, RPL9, RRP1, RRP9, RTN4, S100A12, S100A7, S100A8, S100A9, S100P, SAA2, SAAL1, SACK1A, SAMD4A, SAMD9L, SAMHD1, SAT1, SBNO1, SBNO2, SCAP, SCARB1, SCCPDH, SCP2, SDC4, SDF2, SELENOP, SELENOS, SEMA3E, SEMA7A, SEPSECS, SERPINB1, SERPINB8, SGPP2, SH3KBP1, SH3PXD2B, SH3RF2, SHB, SIGMAR1, SIL1, SIPA1L1, SIRT5, SLAMF7, SLAMF9, SLC11A2, SLC25A21, SLC25A28, SLC25A37, SLC26A2, SLC27A2, SLC30A6, SLC30A7, SLC30A9, SLC43A3, SLC44A2, SLC6A14, SLC7A8, SLF2, SLFN5, SLITRK6, SLPI, SLU7, SMAD3, SMAD5, SMOC1, SNIP1, SOCS3, SOD2, SORL1, SOX6, SP100, SPARC, SPART, SPRR1A, SPRR2A, SPRR2D, SPRR2E, SPRY4, SPTLC3, SQLE, SQOR, SRGAP3, SRM, SRP19, SRP54, SRP72, STAP2, STARD5, STAT1, STAT2, STAT5A, STC1, STC2, STK25, STOM, STOML2, STON1, STRBP, SULF2, SUN2, SUSD6, SYTL5, TAP1, TAP2, TAPT1, TARS2, TBCA, TBK1, TBKBP1, TCF12, TCF4, TCIM, TCN1, TENM2, TFCP2L1, TFPI2, TGFA, TGM1, TGM2, THBD, THTPA, TICAM1, TIMM10, TIMM10B, TIMM29, TIMM8B, TIMM9, TIMP3, TINF2, TLCD1, TLCD3A, TLE1, TLE3, TLE5, TM2D3, TMED5, TMEM131, TMEM171, TMEM39B, TMEM50B, TMEM97, TMT1A, TNC, TNF, TNFAIP1, TNFAIP2, TNFAIP3, TNFRSF10A, TNFRSF10B, TNFSF14, TNIP1, TNKS2, TOMM70, TOP2A, TOR1A, TOR1AIP1, TOR1B, TP53INP1, TPCN1, TRAF3, TRIB2, TRIM14, TRIM16, TRIM25, TRIM47, TRIM59, TRIML2, TRMT1, TSC22D3, TSLIG3A, TTC9, TUBA1A, TUBA1B, TUBA1C, TUBA4A, TUBB, TUBB2A, TUBB3, TUBB4B, TUBG1, TUBGCP2, TUBGCP3, TUFM, TYSND1, UBAP2, UBAP2L, UBE2L6, UBXN8, UCK2, UFD1, UGGT2, UPF1, UPP1, USB1, USP13, USP54, UST, VARS1, VAV3, VEGFA, VNN1, VPS11, VPS39, VSNL1, VTCN1, VWA8, WASHC4, WFS1, WLS, WNT7A, WWC1, XDH, YIF1A, ZBED2, ZC3H12A, ZC3H12C, ZC3H18, ZC3H7A, ZCCHC10, ZDHHC5, ZNF318, ZNF395, ZNF488, ZNF503, ZNF507, ZNF704, ZP3, ZSWIM4, ZYG11B
